Source: Rummagene, which extracts columns of genes from supplementary tables. Genes are given as human symbols even where the study used another organism, and not in the table's order.

Genes (31): ACSM1 ADH1C AGT ALB AMBP APOC3 APOC4 APOH C6 CPS1 CYP2E1 FABP1 FGA FMO1 FMO3 HP HPD HPX ITIH3 LECT2 MBL2 ORM1 PAH PCK1 PLG SERPINF2 SLC22A9 SPP2 STRA6 TTR VTN
Column: 12864_2020_Article_7074.nxml--Gene_Symbol
Caption: Genes of interest with an FDR < 0.01 and |log2FC| > **3**  Candidate genes from cotyledon tissues for ewes on E+/E+ fescue treatment compared to E−/E- at d 133 of gestation. Only genes with a |log2FC| > 3 and a FDR < 0.01 are displayedLECT2SLC22A9APOC3MBL2PCK1APOC4FMO1ACSM1FABP1SERPINA3–8FMO3CYP2E1SPP2AMBPADH1CITIH3PLGAGTHP-25TTRSERPINF2HPDHPXVTNC6FGAPAHAPOHALBHPCPS1ORM1STRA6

Paper: PMC7528493
